Gene lists read by software from the paper's tables and supplementary files (Rummagene). Names were converted to human gene symbols, whatever the organism studied; row order is not kept.

Genes (18): PKHD1, MUC4, TAF1L, OBSCN, DYNC1H1, TTN, PLXNB2, RGS12, TP53, RYR2, KMT2C, ZNF831, SYNE1, ABCC5, MYO18B, ZNF536, OR1S1, PDE4DIP
Column: 13048_2023_Article_1284.nxml--Gene
Caption: Among the 5**2**  Differences in the number of samples with specific mutations between the two pathological subtypesTP53TTNMUC4OBSCNOR1S1RYR2ABCC5MYO18BPDE4DIPPKHD1SYNE1ZNF536ZNF831CRIPAKDYNC1H1KMT2CPLXNB2RGS12TAF1L

Paper: PMC10664484
